Paper: PMC12254405
Source: Rummagene, which extracts columns of genes from supplementary tables. Genes are given as human symbols even where the study used another organism, and not in the table's order.

Column: 41598_2025_5706_MOESM1_ESM.pdf-11-C1
Genes (5): C4A, C6, C5, C3, C2
